Paper: PMC11154106
Source: Rummagene, which extracts columns of genes from supplementary tables. Genes are given as human symbols even where the study used another organism, and not in the table's order.

Column: ccdcw-6-21-469.nxml-Table_2-Factor; ccdcw-6-21-469-S1.pdf-0-Indicators
Genes (7): C2, C3, C4A, C5, C6, C7, RLN2
